Paper: PMC11684611
Source: Rummagene, which extracts columns of genes from supplementary tables. Genes are given as human symbols even where the study used another organism, and not in the table's order.

Column: pone.0316378.s001.xlsx-Hoja1-Unnamed_1
Genes (10): ATIC, C2CD3, DKK2, MTHFR, MTRR, PLCB2, PSEN2, PSMB4, SLC7A6OS, TFAP2A
